Paper: PMC10747338
Source: Rummagene, which extracts columns of genes from supplementary tables. Genes are given as human symbols even where the study used another organism, and not in the table's order.

Column: pharmaceutics-15-02661.nxml--Cast
Caption: **Table 5**  Maximal olfactory deposition and optimal parameters for each nasal cast. Angle are referred as “Direct aim” when the centre of the olfactory region and “Centre” when aiming at the centre of the internal nasal valve. Devices used are Aptar Unidose System (UDS), IPMed TriVair, and MIAT insufflatorSideC1C2C3C4C5C6C7C8C9C10C11
Genes (8): C12orf57, C2, C3, C4A, C5, C6, C7, C9
